Paper: PMC10424812
Gene lists read by software from the paper's tables and supplementary files (Rummagene). Names were converted to human gene symbols, whatever the organism studied; row order is not kept.

Column: v319.xml-Table_3-Nearest_gene
Genes (11): RFX6 MAD1L1 KLK3 RAB29 RASSF6 TNS3 BCL2L11 IRS2 COX16 MYEOV KDM2A
